Paper: PMC9483895 (part 4 of 8)
Source: Rummagene, which extracts columns of genes from supplementary tables. Genes are given as human symbols even where the study used another organism, and not in the table's order.

Column: 438_2022_1954_MOESM8_ESM.xlsx-1944-Gene
Caption: Supplementary Table S4 (XLSX 289 KB)
Genes (1924): A2ML1 A4GALT AADAT AAK1 AARS2 ABCA1 ABCB8 ABHD12B ABHD4 ABI1 ACAA1 ACAD9 ACHE ACO1 ACP6 ACSL4 ACSL5 ACTA1 ACTL6A ACTR3 ACTRT1 ACYP2 ADA ADAM10 ADAM17 ADAMTS14 ADAMTS15 ADAMTS16 ADAMTS17 ADAMTS2 ADAMTS3 ADAT2 ADD2 ADGRA3 ADGRG7 ADGRL2 ADM ADRA2B ADRA2C ADSS2 AEN AFF2 AFF3 AFG2A AGA AGFG1 AGK AGL AGPAT4 AGTPBP1 AGTR1 AHCTF1 AHI1 AICDA AIG1 AIRE AK2 AK4 AKAP1 AKAP10 AKAP12 AKAP7 AKIRIN2 AKR1A1 AKR1D1 ALCAM ALDH1L1 ALDH3B2 ALG13 ALG1L2 ALKBH1 ALPG ALPK2 ALPL AMIGO2 AMOT AMPD3 AMZ2 ANG ANK2 ANKDD1B ANKRD10 ANKRD13A ANKRD28 ANKRD36C ANKRD46 ANKRD9 ANKS1B ANLN ANO1 ANO4 ANP32E ANPEP ANTXR2 ANTXRL ANXA1 ANXA3 AOPEP AP1S1 AP1S2 AP3B2 AP3S2 APBB1IP APC APELA API5 APOB APOBEC3F APOBEC3G APOBEC3H APOOL APP AQP4 AQP7 ARB2A ARFGAP3 ARFGEF1 ARHGEF10 ARHGEF26 ARHGEF37 ARHGEF5 ARID1B ARL4A ARL4C ARL8B ARPC2 ARPC3 ARPC5 ARRB1 ARRDC3 ARRDC4 ARSD ART5 ARV1 ARX ASAH2 ASB12 ASB8 ASH1L ASRGL1 ATF7IP ATF7IP2 ATG10 ATG3 ATG9B ATL2 ATOH1 ATOSA ATP10A ATP10B ATP11B ATP11C ATP12A ATP1B1 ATP2C2 ATP5MC3 ATP5PF ATP8B1 ATXN1 ATXN3 ATXN7L3B AUTS2 AVL9 AXIN2 AZIN1 AZIN2 BACE2 BACH1 BARD1 BASP1 BAX BBX BCAR3 BCAT1 BCHE BCKDHB BCL11A BCL11B BCL7C BDNF BHLHE22 BHLHE40 BICD1 BMP2K BMP5 BMPER BMPR1A BNC1 BNC2 BOC BPNT2 BRCA1 BRD3 BRWD3 BTBD3 BTG3 BTLA BTN2A1 BUB1 BUD13 BZW1 C10orf95 C1GALT1 C2CD4B C2CD4C C3orf18 C5AR1 CA2 CA4 CA8 CAAP1 CAB39 CABLES1 CACHD1 CACNA1B CACNA2D2 CACNA2D3 CAD CADM1 CADPS2 CALN1 CAMK1G CAMK2D CANT1 CAPG CAPN12 CAPN13 CARD14 CARHSP1 CASK CASP10 CASP6 CASP8 CBLB CBR4 CBX3 CBX7 CCDC71L CCDC86 CCDC90B CCDC91 CCL26 CCN2 CCND2 CCNG1 CCNY CCPG1 CCS CCSAP CCZ1B CD1D CD200 CD320 CD47 CD48 CD70 CD72 CD81 CD83 CDA CDAN1 CDC42SE2 CDC50B CDCA7 CDH10 CDH11 CDH16 CDH18 CDH2 CDH26 CDH4 CDH5 CDH6 CDH7 CDH9 CDK20 CDK5R1 CDK8 CDKAL1 CDKL3 CDO1 CDR2 CDS1 CDV3 CELF4 CENPC CENPE CENPO CENPW CEP152 CEP63 CEP78 CEP97 CERS4 CERT1 CFAP126 CFL2 CFLAR CGNL1 CHAC2 CHD1 CHD1L CHFR CHMP3 CHODL CHP1 CHRNA10 CHRNA6 CHST12 CHST2 CHST9 CHSY1 CHSY3 CIDEC CILP CIMAP3 CITED2 CITED4 CKS1B CLDN10 CLEC4D CLEC6A CLINT1 CLIP1 CLK1 CLXN CMKLR1 CMTM6 CMTM7 CNBP CNGA3 CNIH4 CNNM1 CNOT10 CNOT6 CNOT6L CNP CNR1 CNST CNTN4 CNTNAP3 CNTNAP3B COBL COG2 COL12A1 COL14A1 COL22A1 COL28A1 COL4A2 COL4A6 COL5A2 COLGALT1 COPG1 COQ2 COX10 COX6C COX7C COXFA4 CPEB1 CPEB2 CPED1 CPM CPNE4 CPNE8 CPS1 CPSF6 CR1 CR1L CRIM1 CRIPTO CRISPLD1 CRLF3 CRPPA CRYBA4 CSF2RA CSF3R CSMD3 CSNK1E CST1 CST2 CST4 CST5 CSTF2T CTAGE6 CTDSP2 CTH CTNNA1 CTNNB1 CTNND2 CTSF CTSO CTSV CUL1 CXADR CXCL14 CXXC4 CYB5A CYB5R1 CYBRD1 CYP11A1 CYP1B1 CYP2E1 CYP2F1 CYP2S1 CYRIA CYYR1 DAAM1 DAB2 DAB2IP DAD1 DAGLA DAP DAPK1 DAXX DAZL DCAF12L1 DCK DCPH1 DCTD DDX18 DDX53 DDX6 DEK DENND11 DENND1B DENND2A DENND4A DENR DEPTOR DET1 DGCR2 DGCR6 DHCR24 DHCR7 DHRS2 DHRS4 DHX15 DHX34 DIAPH2 DISP1 DKK1 DKK2 DLGAP1 DLL3 DLX2 DMAP1 DMD DMRTA1 DNAH14 DNAJB5 DNAJC1 DNAJC11 DNAJC15 DNAJC19 DNAJC3 DNAL1 DNASE2 DNMT3B DNTT DOCK2 DOK5 DOK6 DPH6 DPP10 DPPA2 DPPA4 DPYSL3 DSC1 DSCAM DSEL DSG1 DUSP10 DUSP19 DUSP23 DUSP4 DUSP5 DYNC2H1 EDEM1 EDIL3 EDN1 EDN3 EDNRB EEA1 EEF2KMT EFCAB14 EFCAB7 EFEMP1 EFHD2 EFNA5 EFR3A EID3 EIF3E EIF3H EIF3K EIF4A3 EIF4EBP1 ELF2 ELL2 ELMO1 ELMOD3 EMC2 EML6 EMP1 ENDOV ENOPH1 ENPEP ENPP1 ENSA ENTPD6 ENTREP1 ENTREP2 EOMES EPHA4 EPHA5 EPHA6 EPHA7 EPPK1 ERBB4 ERGIC1 ERV3-1 ERVMER34-1 ESD ETS1 ETV5 ETV6 EXOSC6 EZR F11R F13A1 F2RL1 F3 FA2H FAAH2 FADD FAM107A FAM110A FAM124A FAM151A FAM169A FAM174A FAM174B FAM209B FAM20A FAM3B FAM3C FAM76B FANCL FAR1 FAR2 FARP1 FBL FBN2 FBN3 FBXL7 FBXO15 FBXO28 FBXO31 FBXO33 FBXO7 FCAR FERMT2 FEZ2 FGF10 FGF12 FGF13 FGF3 FH FHIT FIG4 FLRT2 FLVCR1 FLVCR2 FN1 FN3K FNBP1L FNDC3A FOLR1 FOSL2 FOXA1 FOXD1 FOXK1 FOXP1 FRAT2 FREM1 FRG2C FSIP2 FSTL5 FTH1 FTHL17 FUT5 FXYD4 GABBR2 GABRB3 GABRE GADD45G GAL GALC GALK1 GALNT14 GALNT2 GALNT3 GALNT7 GALNT8 GAPVD1 GAR1 GAS1 GBE1 GBP1 GBP7 GCNT2 GDPD1 GFPT2 GGT1 GGT5 GGTLC1 GGTLC2 GHITM GHR GIMAP8 GJA1 GJA10 GJA5 GJB5 GLI3 GLIS3 GLT1D1 GLUD2 GNB4 GNPDA2 GOLGA4 GOLGA5 GOLM1 GOLPH3L GORASP2 GOSR1 GOT2 GP6 GPAT2 GPBP1 GPD1L GPD2 GPM6B GPR135 GPR160 GPR68 GPR83 GPRASP2 GPRASP3 GPRC5B GRB10 GRB14 GREM2 GRIA3 GRID2 GRIK1 GRIK3 GRIP1 GRM2 GRM4 GRM7 GRPR GSDMB GSTA2 GSTA3 GSTA4 GSTM3 GTPBP8 GULP1 GYPC GZMA H2BC11 H3-5 H4C2 HAS2 HCN1 HDAC2 HECTD1 HECTD2 HECW1 HELB HELZ HEMK2 HENMT1 HERC6 HEY2 HGSNAT HHIPL2 HHLA2 HIF3A HINT1 HIP1 HIVEP2 HK2 HLA-DQA1 HMGB1 HMGCS1 HMGN5 HMGXB4 HNF4G HNMT HPCAL1 HPDL HPGD HPN HPS3 HS3ST1 HS3ST3A1 HS6ST1 HSBP1L1 HSD17B6 HSF2 HSF2BP HTR1A HTR7 HUS1 HYAL4 HYCC1 HYOU1 IAH1 ID2 ID4 IDH1 IDH2 IDS IFIT2 IFITM3 IFT172 IFT70A IFT81 IGF2BP2 IGFBP3 IGFBP7 IGFL2 IGSF11 IL15 IL1RAPL1 IL22RA2 IL33 IL34 IL36G IL6 IL6ST IL9R ILRUN IMMP2L INCENP ING3 INO80 INO80D INPP4B INPP5B INPP5D INSIG2 INVS IP6K2 IPO5 IPO8 IQGAP2 IRAK1BP1 IRAK3 IRF2BP2 IRF8 IRX1 ISM1 ITFG1 ITGA6 ITGAV ITGB5 ITLN1 ITLN2 ITM2C ITPKB ITPRID1 JADE1 JAK1 JARID2 JAZF1 JRKL KANSL1 KAZN KBTBD2 KBTBD6 KBTBD7 KCNAB1 KCND2 KCNH2 KCNIP4 KCNJ2 KCNK1 KCNK12 KCNK3 KCNK5 KCNK9 KCNMA1 KCNS2 KCNT2 KCTD3 KCTD6 KCTD7 KDM1B KDM3A KDM4E KDR KHDRBS3 KIAA0319L KIF16B KIF20B KIF21A KIF26B KIF5B KIF9 KIFC1 KIRREL3 KITLG KLF13 KLF15 KLF4 KLF7 KLF8 KLHDC4 KLHL14 KLHL4 KLKB1 KLRB1 KLRG2 KPNA2 KRTCAP3 KY KYNU LAIR1 LAPTM4A LAPTM4B LARP7 LARS2 LBX1 LCLAT1 LCOR LCORL LDLRAP1 LEPROTL1 LGALS12 LGALS9B LGALSL LGMN LHX2 LILRA5 LIN54 LIN7A LIN7C LINGO2 LIPH LIX1L LMCD1 LMNB1 LNX1 LONP2 LONRF1 LPAR1 LPCAT3 LPCAT4 LPIN1 LPIN2 LRATD2 LRCH1 LRFN5 LRIG3 LRP8 LRPPRC LRRC23 LRRC37A3 LRRCC1 LRRFIP2 LRRK1 LRRN1 LRRN3 LRRTM4 LSAMP LSMEM1 LTBP4 LUZP2 LY6D LYPLA1 LYZ MACC1 MAD2L1 MAF MAFB MAGI2 MALT1 MAMDC2 MAML2 MAML3 MAN1A1 MAN1C1 MAN2A1 MAN2B2 MANEA MAOA MAP1LC3C MAP2 MAP3K4 MAP3K7 MAP4K3 MAP7 MAPK10 MAPK6 MAPKAP1 MAPRE1 MAPRE2 MARCHF11 MARCHF3 MARS2 MARVELD3 MATN1 MATN2 MB21D2 MBD2 MBNL1 MCEE MCL1 MDGA2 MED10 MED15 MED4 MEI4 MEIS1 MEIS2 MERTK METTL8 METTL9 MEX3C MFAP3L MFAP5 MFSD1 MGAT1 MGAT4C MKRN1 MLLT10 MLN MMAA MMACHC MMADHC MMD MME MMP2 MMP24 MMUT MN1 MOK MON2 MPHOSPH10 MPHOSPH8 MPV17L MREG MRPL18 MRPL20 MRPS11 MRPS30 MRPS7 MRS2 MSH5 MSH6 MSL2 MSRA MSTO1 MT1H MTF1 MTHFD1L MTLN MTMR2 MTMR3 MTMR8 MTR MTRR MTSS1 MUC3A MUSK MX1 MXRA5 MYADM MYC MYCT1 MYH15 MYO10 MYO1B MYO1D MYO1E MYO3A MYO3B MYOM1 MYRIP MYSM1 NAA11 NAA16 NAAA NADSYN1 NAGK NAMPT NANOS1 NAP1L1 NAP1L3 NAT1 NAT2 NAV3 NBAS NBEA NBPF11 NBPF12 NBPF15 NBPF20 NBPF9 NBR1 NCBP2 NCKAP1 NCOA1 NCOA3 NCOA7 NCOR2 NDST4 NDUFA7 NDUFAB1 NDUFAF7 NDUFV1 NDUFV2 NEBL NECAB1 NEDD4L NEK6 NENF NET1 NETO2 NFE2L3 NFKB2 NFKBIA NFU1 NHS NIN NIT2 NKAIN2 NKAP NKX6-1 NLGN4X NLRP12 NLRP2 NLRP7 NMUR1 NNT NOCT NOL11 NOL6 NONO NOS1AP NOVA1 NOX4 NOX5 NPAS2 NPFFR2 NPIPB3 NPY NR2F1 NR2F2 NR4A2 NRBP2 NRP1 NSMAF NSUN4 NT5C2 NT5C3A NT5E NTF3 NTM NTN4 NTRK2 NUAK1 NUCLEOLIN NUDT12 NUDT15 NUDT4 NUF2 NUMBL NUP155 NUP35 NUP50 NUP85 NUS1 NVL NXPH2 NXT2 ODAD4 OFD1 OGDHL OGFRL1 OIP5 OLFM3 OLFML3 OLIG3 OMA1 OPCML OPN4 OR1F1 OR52A1 OSBPL5 OSTC OSTF1 OTUD1 OXR1 P2RY1 PABPC5 PADI2 PAIP1 PAIP2B PAK1 PAK1IP1 PALLD PALMD PAPPA PAPSS1 PARD3 PARP11 PARP16 PARP4 PARVG PAWR PBK PBX1 PBX3 PBX4 PCCB PCDH11X PCDH11Y PCDH15 PCDH17 PCDH19 PCDH20 PCDH7 PCDH9 PCGF5 PCP4 PCSK1 PCSK5 PCSK9 PDCD6IP PDE10A PDE4B PDE4D PDE5A PDE9A PDGFC PDHB PDK1 PDLIM1 PDLIM5 PDP1 PDP2 PDPN PELI1 PEMT PENK PEX1 PFKFB3 PFKM PFKP PGBD5 PGD PGM1 PGRMC1 PGRMC2 PHACTR1 PHAX PHF21B PHF3 PHKA1 PHKA2 PHKB PHLPP2 PIK3AP1 PIK3R1 PINK1 PITPNC1 PIWIL3 PIWIL4 PKD2 PKDCC PKHD1 PKIA PKP2 PLA2G12A PLA2G4A PLAA PLAAT1 PLAAT4 PLAC8 PLCL1 PLCL2 PLCXD1 PLD1 PLEKHA7 PLOD2 PLP1 PLPP1 PLS3 PLSCR1 PLSCR4 PLXDC2 PLXNA1 PLXNA2 PLXND1 PMM2 PNCK PNISR PNLDC1 PNMA1 PNP PODXL POLD3 POLDIP3 PON1 POU3F1 POU3F2 PPARGC1A PPARGC1B PPFIA1 PPM1B PPM1K PPP1R12C PPP1R15A PPP1R3B PPP1R9A PPP2R1A PPP2R2C PPP2R2D PPP2R3B PPP3CA PPP6R3 PPTC7 PRAMEF18 PRAMEF5 PRCP PRDX1 PRDX4 PRDX6 PRG4 PRIMA1 PRKAB2 PRKAR2A PRKCB PRKCQ PRKX PRL PRLR PRMT3 PRNP PRODH PROK2 PROM1 PROS1 PRPS2 PRR16 PRRC2B PRRG1 PRTG PRUNE2 PSD3 PSEN1 PSEN2 PSG9 PSIP1 PSMA1 PSMA6 PSMC4 PSMD12 PSME4 PTAR1 PTBP2 PTCHD1 PTGER4 PTGFRN PTGR3 PTPN13 PTPRD PTPRG PTPRT PTPRU PYDC2 PYGB PYGL QDPR RAB11FIP4 RAB15 RAB17 RAB18 RAB20 RAB2A RAB32 RAB37 RAB38 RAB3B RAB40A RAB42 RAB6C RAB7A RABEP1 RAF1 RAI1 RAI14 RALBP1 RALYL RANBP6 RAP1GAP RAP1GDS1 RAP2A RAPGEF1 RAPGEF2 RAPGEF6 RARRES2 RASGEF1A RASL11B RASSF9 RBFOX1 RBL1 RBM25 RBM42 RBM8A RCBTB1 RCBTB2 RDH8 REEP1 REEP3 REPS2 REV1 RFTN2 RGMB RGPD3 RGS17 RGS2 RGS5 RGSL1 RHBDF1 RHOBTB2 RHOU RILPL1 RIMKLB RIMS2 RIN2 RIOK2 RIPK2 RIT2 RMDN2 RMND1 RNASE1 RNASEH2B RND3 RNF125 RNF144A RNF144B RNF187 RNF19A RNF213 RNF217 RNF24 RNGTT ROR2 RORB RPAP3 RPIA RPL22L1 RPL24 RPL39L RPL8 RPRD1A RPRM RPS29 RPS3A RPS6KA4 RPSA RPUSD3 RRAGB RRAGC RRM1 RRM2 RRP12 RSPH3 RSPO3 RSU1 RTP1 RUFY1 RUNX1T1 RYR3 SAFB2 SAMD11 SAMD3 SAMHD1 SASH1 SATB2 SAV1 SAYSD1 SC5D SCARA5 SCCPDH SCD SCG2 SCGB2A1 SCGB3A2 SCHIP1 SCML1 SCN8A SCOC SCP2 SCPEP1 SDC1 SDC2 SDHC SEC11C SEC23A SEC23B SEC23IP SEC61G SEL1L SEMA3A SEMA3D SEMA3E SEMA4A SEMA4F SEMA5A SEMA6A SENP2 SEPHS2 SEPTIN11 SEPTIN9 SERHL2 SERINC3 SERINC5 SERP1 SERPINB6 SERPINB8 SERPINB9 SESN3 SESTD1 SETD2 SETMAR SFMBT2 SFPQ SFRP2 SFTPD SGCD SGK1 SGMS1 SH2B2 SH3PXD2A SHANK2 SHISA3 SHOX SHROOM3 SIAH1 SIPA1L1 SIPA1L2 SIPA1L3 SIRPA SKA1 SLAIN2 SLC13A5 SLC16A1 SLC19A3 SLC22A11 SLC22A23 SLC24A1 SLC25A14 SLC25A16 SLC25A29 SLC25A43 SLC25A44 SLC25A47 SLC27A6 SLC2A1 SLC2A8 SLC30A1 SLC35A5 SLC35D4 SLC35F2 SLC35F3 SLC35F6 SLC38A1 SLC38A2 SLC44A1 SLC44A5 SLC47A1 SLC4A7 SLC4A8 SLC52A3 SLC5A9 SLC6A15 SLC6A6 SLC7A11 SLC7A5 SLC8A1 SLC8A3 SLCO4C1 SLIT2 SLITRK2 SLITRK4 SLITRK5 SLITRK6 SLX1B SMAD2 SMARCA1 SMARCA2 SMARCAD1 SMNDC1 SMOC2 SMOX SMPD1 SMPDL3A SMYD3 SNAPC3 SNCAIP SNRK SNRPC SNRPN SNX13 SNX16 SNX19 SNX2 SNX4 SNX6 SNX9 SOCS4 SOCS6 SOHLH2 SORBS2 SORL1 SOX2 SOX21 SOX4 SOX5 SOX9 SP5 SPAG16 SPAM1 SPATA6 SPATS2L SPCS3 SPHKAP SPIDR SPON1 SPP1 SPRED2 SPRY1 SPRY2 SPSB2 SPTB SPTBN1 SPTLC1 SPTLC2 SPTLC3 SPTY2D1 SRBD1 SRD5A3 SRSF6 SSBP1 SSBP2 SSTR1 SSU72 ST3GAL1 ST6GAL1 ST6GALNAC2 ST6GALNAC3 ST6GALNAC5 ST8SIA2 ST8SIA4 STAM STARD13 STARD4 STK3 STK31 STK32A STK32B STMN1 STMN2 STOM STT3B STX6 STXBP4 STXBP5 STXBP6 SUCLA2 SUCLG1 SUCLG2 SULF2 SULT1A4 SUSD2 SYCE1 SYT1 SYT14 SYT6 SYT7 SYTL4 TAC1 TAF4B TAF9B TAFA1 TAFA4 TASP1 TATDN3 TAX1BP1 TBC1D2 TBC1D23 TBC1D8 TBCD TCAIM TCEA1 TCEA3 TCEAL2 TCF12 TCF4 TCP11L1 TDRP TEC TECPR2 TENM1 TENT5A TERF1 TEX10 TFAP2C TFG TFPI TFPI2 TFRC TGFA TGFB2 TGFBR3 THAP3 THAP9 THBS2 THBS4 THOC2 THY1 TIGD4 TIMM50 TIMP3 TLE1 TLE4 TLN2 TLR3 TLR4 TMC7 TMCC1 TMED7 TMEFF2 TMEM131 TMEM132C TMEM132D TMEM135 TMEM150C TMEM154 TMEM158 TMEM160 TMEM164 TMEM181 TMEM182 TMEM183A TMEM185A TMEM200A TMEM38B TMEM41A TMEM41B TMEM42 TMEM51 TMEM61 TMEM64 TMEM87B TMPRSS2 TMSB4X TMTC1 TMTC3 TMX3 TMX4 TNFAIP3 TNFSF11 TNFSF4 TNFSF9 TNIK TNKS TNNT1 TNRC6C TNS1 TNS3 TOE1 TOM1L1 TOMM7 TOP2A TOR1B TP53BP2 TP63 TPRG1 TPST1 TRA2B TRABD2B TRAM1L1 TRH TRIB1 TRIB2 TRIM24 TRIM33 TRIM38 TRIM48 TRIM52 TRIM60 TRIM61 TRIM71 TRIM9 TRIP11 TRIQK TRMT5 TRNAU1AP TRPC4 TRPC6 TRPM2 TRPS1 TSEN15 TSLIG3A TSPAN12 TSPAN14 TSPYL5 TSSK3 TTC14 TTC5 TTC8 TTLL11 TTLL7 TUBB2A TUBB2B TUBB4A TULP2 TULP4 TUSC3 TUT7 TWSG1 TXNL1 TXNRD1 TYW1 U2AF1 UBASH3B UBE2E1 UBE2E2 UBE2Q2 UBE2U UBE2V2 UBP1 UBTD1 UBXN2B UCHL5 UCK2 UFM1 UGCG UGP2 ULK2 ULK4 UMPS UNC13B UNC5CL UNC5D UNC93B1 UPP1 UQCRC2 UQCRFS1 UQCRH UROD USP18 USP25 USP32 USP44 USPL1 UST VAMP7 VANGL1 VASH2 VAV2 VCPKMT VIM VLDLR VOPP1 VPS54 VRK1 VSIG10 VSTM2A VWA3B WAC WASF3 WASL WDHD1 WDR1 WDR20 WDR25 WDR27 WDR33 WDR37 WDR4 WDR41 WDR5 WDR7 WDR75 WDSUB1 WIPF3 WLS WNT7A WNT9A WWOX XAF1 XIAP XPC XPNPEP1 XPR1 XRN1 YIPF4 YIPF5 YPEL2 YTHDC1 YWHAZ YY1AP1 ZBED1 ZBED5 ZBTB8B ZC3H12A ZC3H12B ZC3HAV1 ZC4H2 ZDHHC14 ZFAND2A ZFAND3 ZFP14 ZFP28 ZFP30 ZFP62 ZFPM2 ZIC3 ZKSCAN2 ZMYM1 ZMYM3 ZMYM4 ZNF114 ZNF133 ZNF136 ZNF138 ZNF141 ZNF146 ZNF18 ZNF195 ZNF213 ZNF280C ZNF30 ZNF318 ZNF320 ZNF350 ZNF354A ZNF354B ZNF354C ZNF420 ZNF426 ZNF431 ZNF432 ZNF436 ZNF44 ZNF445 ZNF449 ZNF462 ZNF470 ZNF486 ZNF492 ZNF517 ZNF525 ZNF527 ZNF528 ZNF540 ZNF552 ZNF561 ZNF564 ZNF565 ZNF568 ZNF569 ZNF57 ZNF571 ZNF578 ZNF595 ZNF600 ZNF605 ZNF608 ZNF611 ZNF614 ZNF615 ZNF622 ZNF629 ZNF649 ZNF670 ZNF675 ZNF681 ZNF682 ZNF684 ZNF691 ZNF695 ZNF696 ZNF701 ZNF703 ZNF706 ZNF714 ZNF718 ZNF721 ZNF730 ZNF737 ZNF75D ZNF77 ZNF793 ZNF804A ZNF808 ZNF827 ZNF83 ZNF836 ZNF845 ZNF846 ZNF85 ZNF875 ZNF90 ZNF91 ZSWIM5 ZWINT

Column: 438_2022_1954_MOESM8_ESM.xlsx-OSgenes-Gene
Caption: Supplementary Table S4 (XLSX 289 KB)
Genes (92): AARS2 ABI1 ACO1 ADM AMOT ARL8B ASH1L ATL2 AUTS2 BARD1 BPNT2 C1GALT1 CDH2 CEP97 CNR1 CSF3R DDX6 EEA1 EFNA5 FAM20A FBL FGF10 FGF13 FLRT2 GALC GGT1 HEY2 HGSNAT HPGD HS6ST1 IL6ST IRX1 ITGAV ITM2C JAK1 KANSL1 KIF20B KIF26B KLF4 KLF7 LPAR1 MGAT1 MUSK NDUFAF7 NFKB2 NOVA1 NR2F1 NR2F2 NTF3 NUAK1 OLIG3 PDE4D PDGFC PHKB PLOD2 PLXND1 PPARGC1A PPTC7 PRRC2B PSMC4 PTPRD RAF1 RAI1 RAPGEF2 RASSF9 RBFOX1 RPL24 RRM2 SCN8A SDHC SEMA5A SENP2 SETD2 SFMBT2 SGCD SHANK2 SNRK SORBS2 SPTB SPTLC2 TAX1BP1 TCEA1 THBS2 TMEFF2 TMEM41B UGCG UQCRFS1 USP18 WDR1 WNT7A YTHDC1 ZIC3

Column: 438_2022_1954_MOESM8_ESM.xlsx-OSgenes-Gene_1
Caption: Supplementary Table S4 (XLSX 289 KB)
Genes (390): AAK1 ABCA1 ACO1 ACSL4 ACTA1 ACTR3 ADAM10 ADRA2B ADSS2 AFF2 AFG2A AGA AHCTF1 AHI1 AKAP12 AKIRIN2 ALG13 AMOT ANK2 ANKS1B ANO1 APC APP ARFGEF1 ARID1B ARRDC3 ARV1 ARX ATL2 ATOH1 ATXN1 AUTS2 AXIN2 AZIN1 BACH1 BARD1 BASP1 BCKDHB BCL11A BCL11B BDNF BMP5 BMPER BMPR1A BNC2 BPNT2 BRCA1 BUB1 C1GALT1 CACHD1 CASK CASP8 CBX3 CD47 CDAN1 CDH2 CDH5 CDK5R1 CDK8 CDO1 CELF4 CENPE CHD1 CITED2 CMTM7 COG2 COL4A2 COLGALT1 COQ2 COX7C CPEB2 CPS1 CRIM1 CRIPTO CTNNA1 CTNNB1 CUL1 CXADR CXCL14 CYP11A1 DAAM1 DAB2 DAD1 DDX6 DHCR24 DISP1 DKK1 DLX2 DMAP1 DMD DNAJC3 DPPA4 DSCAM DYNC2H1 EDN1 EDN3 EDNRB EEA1 EFEMP1 EFNA5 EIF3E EIF3H EOMES ERBB4 ETS1 ETV5 ETV6 EZR F13A1 F2RL1 F3 FADD FAM20A FANCL FBL FBXO7 FERMT2 FGF10 FGF13 FGF3 FHIT FIG4 FLRT2 FN1 FOSL2 FOXD1 FOXP1 FREM1 GABBR2 GABRB3 GALC GAPVD1 GAS1 GBE1 GGT1 GHR GJA1 GJB5 GLI3 GLIS3 GOLM1 GPBP1 GPD2 GPRC5B GRB10 GREM2 GRID2 GRIP1 HAS2 HDAC2 HEMK2 HEY2 HGSNAT HIP1 HK2 HMGB1 HPGD HS3ST1 HS6ST1 HSF2 ID2 ID4 IDS INO80D INPP5D INVS IQGAP2 IRF2BP2 IRX1 ITGA6 JAK1 JARID2 KCNH2 KCNJ2 KCNMA1 KDR KIF16B KIF20B KIF21A KIF26B KIF5B KLF7 KLHL14 KPNA2 LAPTM4B LARP7 LBX1 LHX2 LMNB1 LPIN1 LPIN2 LRPPRC LRRK1 MAD2L1 MAF MAFB MAGI2 MAN2A1 MAP3K4 MAP3K7 MAPK6 MAPKAP1 MCL1 MDGA2 MED10 MEIS1 MEIS2 MEX3C MN1 MSH6 MTHFD1L MTMR2 MTR MTSS1 MYC MYO10 MYO1E NAMPT NAP1L1 NBEA NCKAP1 NCOA3 NCOR2 NDUFAF7 NDUFV2 NEDD4L NFKBIA NKX6-1 NOVA1 NR2F1 NR2F2 NR4A2 NRP1 NTRK2 NUAK1 NUP155 NUP35 OXR1 PADI2 PALLD PARD3 PAWR PBX1 PBX3 PCCB PCDH9 PCSK1 PCSK5 PDGFC PDPN PELI1 PFKFB3 PHKB PIK3R1 PKDCC PKHD1 PKP2 PLAA PLOD2 PLP1 PMM2 PODXL POLD3 POU3F1 POU3F2 PPARGC1A PPARGC1B PPM1B PPM1K PPP3CA PRMT3 PRNP PSEN1 PSIP1 PSMC4 PTBP2 PTGER4 PTPRD QDPR RAB18 RAB2A RAB32 RAI14 RAPGEF1 RAPGEF2 RBFOX1 RBM25 REV1 RGMB RIMS2 RIOK2 RNASEH2B RND3 ROR2 RPAP3 RPL22L1 RRM1 RSPO3 RUNX1T1 SATB2 SAV1 SC5D SCHIP1 SEC23A SEC23B SEL1L SEMA3A SEMA5A SENP2 SEPTIN9 SESTD1 SFMBT2 SFPQ SGMS1 SH3PXD2A SHROOM3 SLC2A1 SLC38A2 SLC4A7 SLC52A3 SLC7A5 SLC8A1 SLIT2 SMAD2 SMPD1 SNX13 SORBS2 SOX2 SOX4 SOX5 SOX9 SPRY1 SPRY2 SPTBN1 SPTLC1 SPTLC2 SRD5A3 SSBP2 STXBP5 SUCLA2 SUCLG1 SUCLG2 SULF2 SYT1 TASP1 TCF12 TCF4 TERF1 TEX10 TFAP2C TFPI TGFB2 TGFBR3 THBS2 TIMP3 TLE4 TMEFF2 TMEM38B TMTC3 TNRC6C TNS3 TRIB1 TRIB2 TRIM33 TRPS1 TSPAN14 TTC8 TUBB2B TWSG1 TXNRD1 ULK4 UNC13B UQCRFS1 UROD UST VANGL1 VRK1 WAC WDR4 WDSUB1 WLS WWOX XIAP XPNPEP1 YIPF5 YTHDC1 YWHAZ ZFPM2 ZIC3 ZWINT

Column: 438_2022_1954_MOESM8_ESM.xlsx-OSgenes-Gene_2
Caption: Supplementary Table S4 (XLSX 289 KB)
Genes (432): AAK1 AARS2 ABCA1 ABI1 ACO1 ACSL4 ACTA1 ACTR3 ADAM10 ADM ADRA2B ADSS2 AFF2 AFG2A AGA AHCTF1 AHI1 AKAP12 AKIRIN2 ALG13 AMOT ANK2 ANKS1B ANO1 APC APP ARFGEF1 ARID1B ARL8B ARRDC3 ARV1 ARX ASH1L ATL2 ATOH1 ATXN1 AUTS2 AXIN2 AZIN1 BACH1 BARD1 BASP1 BCKDHB BCL11A BCL11B BDNF BMP5 BMPER BMPR1A BNC2 BPNT2 BRCA1 BUB1 C1GALT1 CACHD1 CASK CASP8 CBX3 CD47 CDAN1 CDH2 CDH5 CDK5R1 CDK8 CDO1 CELF4 CENPE CEP97 CHD1 CITED2 CMTM7 CNR1 COG2 COL4A2 COLGALT1 COQ2 COX7C CPEB2 CPS1 CRIM1 CRIPTO CSF3R CTNNA1 CTNNB1 CUL1 CXADR CXCL14 CYP11A1 DAAM1 DAB2 DAD1 DDX6 DHCR24 DISP1 DKK1 DLX2 DMAP1 DMD DNAJC3 DPPA4 DSCAM DYNC2H1 EDN1 EDN3 EDNRB EEA1 EFEMP1 EFNA5 EIF3E EIF3H EOMES ERBB4 ETS1 ETV5 ETV6 EZR F13A1 F2RL1 F3 FADD FAM20A FANCL FBL FBXO7 FERMT2 FGF10 FGF13 FGF3 FHIT FIG4 FLRT2 FN1 FOSL2 FOXD1 FOXP1 FREM1 GABBR2 GABRB3 GALC GAPVD1 GAS1 GBE1 GGT1 GHR GJA1 GJB5 GLI3 GLIS3 GOLM1 GPBP1 GPD2 GPRC5B GRB10 GREM2 GRID2 GRIP1 HAS2 HDAC2 HEMK2 HEY2 HGSNAT HIP1 HK2 HMGB1 HPGD HS3ST1 HS6ST1 HSF2 ID2 ID4 IDS IL6ST INO80D INPP5D INVS IQGAP2 IRF2BP2 IRX1 ITGA6 ITGAV ITM2C JAK1 JARID2 KANSL1 KCNH2 KCNJ2 KCNMA1 KDR KIF16B KIF20B KIF21A KIF26B KIF5B KLF4 KLF7 KLHL14 KPNA2 LAPTM4B LARP7 LBX1 LHX2 LMNB1 LPAR1 LPIN1 LPIN2 LRPPRC LRRK1 MAD2L1 MAF MAFB MAGI2 MAN2A1 MAP3K4 MAP3K7 MAPK6 MAPKAP1 MCL1 MDGA2 MED10 MEIS1 MEIS2 MEX3C MGAT1 MN1 MSH6 MTHFD1L MTMR2 MTR MTSS1 MUSK MYC MYO10 MYO1E NAMPT NAP1L1 NBEA NCKAP1 NCOA3 NCOR2 NDUFAF7 NDUFV2 NEDD4L NFKB2 NFKBIA NKX6-1 NOVA1 NR2F1 NR2F2 NR4A2 NRP1 NTF3 NTRK2 NUAK1 NUP155 NUP35 OLIG3 OXR1 PADI2 PALLD PARD3 PAWR PBX1 PBX3 PCCB PCDH9 PCSK1 PCSK5 PDE4D PDGFC PDPN PELI1 PFKFB3 PHKB PIK3R1 PKDCC PKHD1 PKP2 PLAA PLOD2 PLP1 PLXND1 PMM2 PODXL POLD3 POU3F1 POU3F2 PPARGC1A PPARGC1B PPM1B PPM1K PPP3CA PPTC7 PRMT3 PRNP PRRC2B PSEN1 PSIP1 PSMC4 PTBP2 PTGER4 PTPRD QDPR RAB18 RAB2A RAB32 RAF1 RAI1 RAI14 RAPGEF1 RAPGEF2 RASSF9 RBFOX1 RBM25 REV1 RGMB RIMS2 RIOK2 RNASEH2B RND3 ROR2 RPAP3 RPL22L1 RPL24 RRM1 RRM2 RSPO3 RUNX1T1 SATB2 SAV1 SC5D SCHIP1 SCN8A SDHC SEC23A SEC23B SEL1L SEMA3A SEMA5A SENP2 SEPTIN9 SESTD1 SETD2 SFMBT2 SFPQ SGCD SGMS1 SH3PXD2A SHANK2 SHROOM3 SLC2A1 SLC38A2 SLC4A7 SLC52A3 SLC7A5 SLC8A1 SLIT2 SMAD2 SMPD1 SNRK SNX13 SORBS2 SOX2 SOX4 SOX5 SOX9 SPRY1 SPRY2 SPTB SPTBN1 SPTLC1 SPTLC2 SRD5A3 SSBP2 STXBP5 SUCLA2 SUCLG1 SUCLG2 SULF2 SYT1 TASP1 TAX1BP1 TCEA1 TCF12 TCF4 TERF1 TEX10 TFAP2C TFPI TGFB2 TGFBR3 THBS2 TIMP3 TLE4 TMEFF2 TMEM38B TMEM41B TMTC3 TNRC6C TNS3 TRIB1 TRIB2 TRIM33 TRPS1 TSPAN14 TTC8 TUBB2B TWSG1 TXNRD1 UGCG ULK4 UNC13B UQCRFS1 UROD USP18 UST VANGL1 VRK1 WAC WDR1 WDR4 WDSUB1 WLS WNT7A WWOX XIAP XPNPEP1 YIPF5 YTHDC1 YWHAZ ZFPM2 ZIC3 ZWINT

Column: 438_2022_1954_MOESM8_ESM.xlsx-OSgenes-Gene_3
Caption: Supplementary Table S4 (XLSX 289 KB)
Genes (50): ACO1 AMOT ATL2 AUTS2 BARD1 BPNT2 C1GALT1 CDH2 DDX6 EEA1 EFNA5 FAM20A FBL FGF10 FGF13 FLRT2 GALC GGT1 HEY2 HGSNAT HPGD HS6ST1 IRX1 JAK1 KIF20B KIF26B KLF7 NDUFAF7 NOVA1 NR2F1 NR2F2 NUAK1 PDGFC PHKB PLOD2 PPARGC1A PSMC4 PTPRD RAPGEF2 RBFOX1 SEMA5A SENP2 SFMBT2 SORBS2 SPTLC2 THBS2 TMEFF2 UQCRFS1 YTHDC1 ZIC3

Column: 438_2022_1954_MOESM8_ESM.xlsx-Sheet3-562_OS_genes_linked_with_at_least_1_LTR7_loci; 438_2022_1954_MOESM6_ESM.xlsx-562_OS-2419_2413_human_offspring_survival_genes; 438_2022_1954_MOESM6_ESM.xlsx-Tables_GES-2419_human_offspring_survival_genes_1
Caption: Supplementary Table S4 (XLSX 289 KB)
Genes (562): AAK1 ABCA1 ABCA12 ACO1 ACSL4 ACTA1 ACTR3 ACVR2A ADAM10 ADAMTS1 ADCYAP1 ADRA2B ADSS2 AFF2 AFG2A AGA AHCTF1 AHI1 AKAP12 AKAP6 AKIRIN2 ALG13 AMOT AMOTL1 ANK2 ANKS1B ANO1 APC APP AR ARF6 ARFGEF1 ARG1 ARHGEF7 ARID1B ARRDC3 ARV1 ARX ASCL1 ATG16L1 ATG7 ATL2 ATOH1 ATP11A ATP6V1C1 ATXN1 AUTS2 AXIN2 AZIN1 BACH1 BARD1 BASP1 BBS10 BCKDHB BCL11A BCL11B BDNF BICC1 BMP5 BMPER BMPR1A BNC2 BPNT2 BRCA1 BUB1 C1GALT1 CACHD1 CACNB2 CALCR CASK CASP8 CBX3 CD47 CDAN1 CDC7 CDH2 CDH5 CDK5R1 CDK8 CDO1 CELF4 CENPE CEP135 CERS3 CHD1 CHD2 CHIC2 CITED2 CMTM7 CNTN1 COG2 COL4A2 COLGALT1 COQ2 COX7C CPEB2 CPS1 CRIM1 CRIPTO CSF1 CTNNA1 CTNNA2 CTNNB1 CUBN CUL1 CUX1 CXADR CXCL14 CYP11A1 DAAM1 DAB1 DAB2 DAD1 DCC DDC DDX6 DHCR24 DHX35 DIO3 DISP1 DKK1 DLX2 DMAP1 DMBT1 DMD DNAH5 DNAJC3 DOCK4 DPPA4 DRD5 DSC3 DSCAM DSCAML1 DYNC2H1 DYRK1A EBF1 EDN1 EDN2 EDN3 EDNRB EEA1 EFEMP1 EFNA5 EIF2S2 EIF3E EIF3H ELOVL6 EN1 EOMES EPC1 EPHA3 EPM2A ERBB4 ERCC4 ETS1 ETV5 ETV6 EYA1 EZR F13A1 F2R F2RL1 F3 FADD FAM20A FANCL FAT4 FBL FBN1 FBXO4 FBXO7 FBXW7 FERMT2 FEZF2 FGF10 FGF13 FGF3 FGL2 FHIT FIG4 FIGN FLRT2 FLRT3 FN1 FOSL2 FOXD1 FOXG1 FOXN3 FOXP1 FREM1 FSHR GABBR2 GABRB3 GABRG2 GAD2 GALC GALNT1 GAP43 GAPVD1 GAS1 GAS2L3 GBE1 GGT1 GHR GJA1 GJB5 GK GLI2 GLI3 GLIS3 GMNC GNAQ GNPNAT1 GOLM1 GOPC GPBP1 GPD2 GPRC5B GRB10 GREM2 GRIA2 GRID2 GRIN2B GRIP1 GRM1 HAS2 HDAC2 HEMK2 HEY2 HGSNAT HIP1 HK2 HMGB1 HPGD HS3ST1 HS6ST1 HSF2 HTR1B HTR2C ID2 ID4 IDS IFIT3 IFNG INO80D INPP4A INPP5D INTU INVS IPMK IQGAP2 IRF2BP2 IRS2 IRX1 ISCA1 ITGA6 ITGB8 JAK1 JARID2 KCNH2 KCNJ2 KCNJ6 KCNMA1 KDM1A KDR KIF16B KIF20B KIF21A KIF26B KIF5B KLF7 KLHL14 KPNA2 L3MBTL3 LAMA2 LAPTM4B LARP1 LARP7 LBX1 LHX2 LMBRD1 LMNB1 LPIN1 LPIN2 LRP1B LRP2 LRPPRC LRRFIP1 LRRK1 MAD2L1 MAF MAFB MAGI2 MAN2A1 MAP3K4 MAP3K7 MAPK6 MAPKAP1 MCL1 MCPH1 MDGA2 MECOM MED10 MEIS1 MEIS2 MEP1B MEX3C MIS18BP1 MITF MMS22L MN1 MRPL3 MSH6 MTAP MTHFD1L MTMR2 MTR MTSS1 MYC MYF5 MYO10 MYO1E NAF1 NAMPT NAP1L1 NBEA NCKAP1 NCOA3 NCOR2 NDUFAF7 NDUFV2 NEDD4L NEK7 NFKBIA NKX6-1 NOVA1 NPAS3 NR2F1 NR2F2 NR4A2 NR4A3 NRF1 NRP1 NRP2 NTRK2 NTRK3 NUAK1 NUP155 NUP35 OCA2 ONECUT1 OPHN1 OTC OTX1 OXR1 PADI2 PALLD PARD3 PAWR PBX1 PBX3 PCCB PCDH10 PCDH9 PCLO PCSK1 PCSK2 PCSK5 PDGFC PDPN PELI1 PFKFB3 PHKB PIK3C3 PIK3R1 PKDCC PKHD1 PKP2 PLAA PLG PLOD2 PLP1 PMM2 PODXL POLD3 POU3F1 POU3F2 POU3F3 POU4F1 PPARGC1A PPARGC1B PPM1B PPM1K PPP2CA PPP3CA PRF1 PRMT3 PRNP PSEN1 PSIP1 PSMC4 PTBP2 PTGER4 PTPRD QDPR RAB18 RAB2A RAB32 RAI14 RAPGEF1 RAPGEF2 RASAL2 RBFOX1 RBM19 RBM25 RBM26 REV1 RFX3 RGMA RGMB RIMS1 RIMS2 RIOK2 RNASEH2B RND3 ROBO1 ROBO2 ROR2 RPAP3 RPL22L1 RRM1 RSPO3 RTL1 RUNX1T1 RWDD3 RYBP RYR2 S1PR1 SATB2 SAV1 SC5D SCHIP1 SEC23A SEC23B SEL1L SEMA3A SEMA5A SENP2 SEPTIN9 SERPINI2 SESTD1 SFMBT2 SFPQ SGMS1 SH3PXD2A SHROOM3 SKOR2 SLC2A1 SLC38A2 SLC4A7 SLC52A3 SLC6A11 SLC6A5 SLC7A5 SLC8A1 SLIT2 SLITRK1 SMAD2 SMPD1 SMURF2 SNX10 SNX13 SORBS2 SOX11 SOX2 SOX4 SOX5 SOX6 SOX9 SPIN1 SPRY1 SPRY2 SPTBN1 SPTLC1 SPTLC2 SRD5A3 SSBP2 STIM2 STXBP5 SUCLA2 SUCLG1 SUCLG2 SULF1 SULF2 SYNE1 SYT1 TASP1 TBL1XR1 TBX18 TCF12 TCF4 TENM3 TENM4 TERF1 TEX10 TFAP2B TFAP2C TFCP2L1 TFPI TGFB2 TGFBR3 THBS2 TIMP3 TLE4 TLL1 TLX3 TMEFF2 TMEM38B TMEM67 TMTC3 TNRC6C TNS3 TPH2 TRIB1 TRIB2 TRIM33 TRPS1 TSPAN14 TTC8 TTYH1 TUBB2B TWSG1 TXNRD1 TYRP1 ULK4 UNC13A UNC13B UQCRFS1 UROD UST VANGL1 VCP VRK1 WAC WDPCP WDR11 WDR4 WDSUB1 WLS WWOX XIAP XIRP2 XPNPEP1 YIPF5 YTHDC1 YWHAZ ZBTB18 ZFAT ZFPM2 ZIC1 ZIC3 ZWINT

Column: 438_2022_1954_MOESM8_ESM.xlsx-Sheet3-126_LTR5_Hs_human_offspring_survival_genes; 438_2022_1954_MOESM6_ESM.xlsx-126_OS-126_LTR5_Hs_human_offspring_survival_genes; 438_2022_1954_MOESM6_ESM.xlsx-Tables_GES-2419_human_offspring_survival_genes
Caption: Supplementary Table S4 (XLSX 289 KB)
Genes (126): AARS2 ABI1 ACO1 ADCYAP1 ADM AIP ALG10B ALX1 AMOT ARL8B ASH1L ATL2 AUTS2 BARD1 BPNT2 C1GALT1 CCDC88A CDH2 CEP97 CHMP6 CNR1 COL5A1 CSF3R DDX6 DNAJB6 DRD5 EEA1 EFNA5 F9 FAM20A FANCM FBL FGF10 FGF13 FGF9 FLRT2 FUBP1 GAD2 GALC GGT1 HEY2 HGSNAT HPGD HS6ST1 HTR2C IL6ST IRX1 ITGAV ITM2C JAK1 KANSL1 KIF20B KIF26B KLF4 KLF7 KMT2E LHX8 LPAR1 LPCAT1 MAP3K1 MEOX2 MGAT1 MIS18BP1 MUSK NDUFAF7 NFKB2 NOVA1 NR2F1 NR2F2 NRG1 NTF3 NUAK1 OLIG3 OXA1L PDE4D PDGFC PEX2 PHKB PIK3C3 PLOD2 PLXND1 PPARGC1A PPTC7 PRRC2B PSMC4 PTPRD RAD9B RAF1 RAI1 RAPGEF2 RASSF9 RBFOX1 RIPK1 RPL24 RPTOR RRM2 SCN8A SDHC SEMA5A SENP2 SETD2 SFMBT2 SGCD SGCG SHANK2 SLC3A2 SNRK SORBS2 SPTB SPTLC2 TAX1BP1 TBL1XR1 TCEA1 THBS2 TMEFF2 TMEM41B TNFRSF13B TYRP1 UGCG UQCRFS1 USP18 WDR1 WNT7A WRN YTHDC1 ZIC3

Column: 438_2022_1954_MOESM8_ESM.xlsx-Sheet3-630_OS_genes_linked_with_LTR7_and_or_LTR5_Hs_loci
Caption: Supplementary Table S4 (XLSX 289 KB)
Genes (630): AAK1 AARS2 ABCA1 ABCA12 ABI1 ACO1 ACSL4 ACTA1 ACTR3 ACVR2A ADAM10 ADAMTS1 ADCYAP1 ADM ADRA2B ADSS2 AFF2 AFG2A AGA AHCTF1 AHI1 AIP AKAP12 AKAP6 AKIRIN2 ALG10B ALG13 ALX1 AMOT AMOTL1 ANK2 ANKS1B ANO1 APC APP AR ARF6 ARFGEF1 ARG1 ARHGEF7 ARID1B ARL8B ARRDC3 ARV1 ARX ASCL1 ASH1L ATG16L1 ATG7 ATL2 ATOH1 ATP11A ATP6V1C1 ATXN1 AUTS2 AXIN2 AZIN1 BACH1 BARD1 BASP1 BBS10 BCKDHB BCL11A BCL11B BDNF BICC1 BMP5 BMPER BMPR1A BNC2 BPNT2 BRCA1 BUB1 C1GALT1 CACHD1 CACNB2 CALCR CASK CASP8 CBX3 CCDC88A CD47 CDAN1 CDC7 CDH2 CDH5 CDK5R1 CDK8 CDO1 CELF4 CENPE CEP135 CEP97 CERS3 CHD1 CHD2 CHIC2 CHMP6 CITED2 CMTM7 CNR1 CNTN1 COG2 COL4A2 COL5A1 COLGALT1 COQ2 COX7C CPEB2 CPS1 CRIM1 CRIPTO CSF1 CSF3R CTNNA1 CTNNA2 CTNNB1 CUBN CUL1 CUX1 CXADR CXCL14 CYP11A1 DAAM1 DAB1 DAB2 DAD1 DCC DDC DDX6 DHCR24 DHX35 DIO3 DISP1 DKK1 DLX2 DMAP1 DMBT1 DMD DNAH5 DNAJB6 DNAJC3 DOCK4 DPPA4 DRD5 DSC3 DSCAM DSCAML1 DYNC2H1 DYRK1A EBF1 EDN1 EDN2 EDN3 EDNRB EEA1 EFEMP1 EFNA5 EIF2S2 EIF3E EIF3H ELOVL6 EN1 EOMES EPC1 EPHA3 EPM2A ERBB4 ERCC4 ETS1 ETV5 ETV6 EYA1 EZR F13A1 F2R F2RL1 F3 F9 FADD FAM20A FANCL FANCM FAT4 FBL FBN1 FBXO4 FBXO7 FBXW7 FERMT2 FEZF2 FGF10 FGF13 FGF3 FGF9 FGL2 FHIT FIG4 FIGN FLRT2 FLRT3 FN1 FOSL2 FOXD1 FOXG1 FOXN3 FOXP1 FREM1 FSHR FUBP1 GABBR2 GABRB3 GABRG2 GAD2 GALC GALNT1 GAP43 GAPVD1 GAS1 GAS2L3 GBE1 GGT1 GHR GJA1 GJB5 GK GLI2 GLI3 GLIS3 GMNC GNAQ GNPNAT1 GOLM1 GOPC GPBP1 GPD2 GPRC5B GRB10 GREM2 GRIA2 GRID2 GRIN2B GRIP1 GRM1 HAS2 HDAC2 HEMK2 HEY2 HGSNAT HIP1 HK2 HMGB1 HPGD HS3ST1 HS6ST1 HSF2 HTR1B HTR2C ID2 ID4 IDS IFIT3 IFNG IL6ST INO80D INPP4A INPP5D INTU INVS IPMK IQGAP2 IRF2BP2 IRS2 IRX1 ISCA1 ITGA6 ITGAV ITGB8 ITM2C JAK1 JARID2 KANSL1 KCNH2 KCNJ2 KCNJ6 KCNMA1 KDM1A KDR KIF16B KIF20B KIF21A KIF26B KIF5B KLF4 KLF7 KLHL14 KMT2E KPNA2 L3MBTL3 LAMA2 LAPTM4B LARP1 LARP7 LBX1 LHX2 LHX8 LMBRD1 LMNB1 LPAR1 LPCAT1 LPIN1 LPIN2 LRP1B LRP2 LRPPRC LRRFIP1 LRRK1 MAD2L1 MAF MAFB MAGI2 MAN2A1 MAP3K1 MAP3K4 MAP3K7 MAPK6 MAPKAP1 MCL1 MCPH1 MDGA2 MECOM MED10 MEIS1 MEIS2 MEOX2 MEP1B MEX3C MGAT1 MIS18BP1 MITF MMS22L MN1 MRPL3 MSH6 MTAP MTHFD1L MTMR2 MTR MTSS1 MUSK MYC MYF5 MYO10 MYO1E NAF1 NAMPT NAP1L1 NBEA NCKAP1 NCOA3 NCOR2 NDUFAF7 NDUFV2 NEDD4L NEK7 NFKB2 NFKBIA NKX6-1 NOVA1 NPAS3 NR2F1 NR2F2 NR4A2 NR4A3 NRF1 NRG1 NRP1 NRP2 NTF3 NTRK2 NTRK3 NUAK1 NUP155 NUP35 OCA2 OLIG3 ONECUT1 OPHN1 OTC OTX1 OXA1L OXR1 PADI2 PALLD PARD3 PAWR PBX1 PBX3 PCCB PCDH10 PCDH9 PCLO PCSK1 PCSK2 PCSK5 PDE4D PDGFC PDPN PELI1 PEX2 PFKFB3 PHKB PIK3C3 PIK3R1 PKDCC PKHD1 PKP2 PLAA PLG PLOD2 PLP1 PLXND1 PMM2 PODXL POLD3 POU3F1 POU3F2 POU3F3 POU4F1 PPARGC1A PPARGC1B PPM1B PPM1K PPP2CA PPP3CA PPTC7 PRF1 PRMT3 PRNP PRRC2B PSEN1 PSIP1 PSMC4 PTBP2 PTGER4 PTPRD QDPR RAB18 RAB2A RAB32 RAD9B RAF1 RAI1 RAI14 RAPGEF1 RAPGEF2 RASAL2 RASSF9 RBFOX1 RBM19 RBM25 RBM26 REV1 RFX3 RGMA RGMB RIMS1 RIMS2 RIOK2 RIPK1 RNASEH2B RND3 ROBO1 ROBO2 ROR2 RPAP3 RPL22L1 RPL24 RPTOR RRM1 RRM2 RSPO3 RTL1 RUNX1T1 RWDD3 RYBP RYR2 S1PR1 SATB2 SAV1 SC5D SCHIP1 SCN8A SDHC SEC23A SEC23B SEL1L SEMA3A SEMA5A SENP2 SEPTIN9 SERPINI2 SESTD1 SETD2 SFMBT2 SFPQ SGCD SGCG SGMS1 SH3PXD2A SHANK2 SHROOM3 SKOR2 SLC2A1 SLC38A2 SLC3A2 SLC4A7 SLC52A3 SLC6A11 SLC6A5 SLC7A5 SLC8A1 SLIT2 SLITRK1 SMAD2 SMPD1 SMURF2 SNRK SNX10 SNX13 SORBS2 SOX11 SOX2 SOX4 SOX5 SOX6 SOX9 SPIN1 SPRY1 SPRY2 SPTB SPTBN1 SPTLC1 SPTLC2 SRD5A3 SSBP2 STIM2 STXBP5 SUCLA2 SUCLG1 SUCLG2 SULF1 SULF2 SYNE1 SYT1 TASP1 TAX1BP1 TBL1XR1 TBX18 TCEA1 TCF12 TCF4 TENM3 TENM4 TERF1 TEX10 TFAP2B TFAP2C TFCP2L1 TFPI TGFB2 TGFBR3 THBS2 TIMP3 TLE4 TLL1 TLX3 TMEFF2 TMEM38B TMEM41B TMEM67 TMTC3 TNFRSF13B TNRC6C TNS3 TPH2 TRIB1 TRIB2 TRIM33 TRPS1 TSPAN14 TTC8 TTYH1 TUBB2B TWSG1 TXNRD1 TYRP1 UGCG ULK4 UNC13A UNC13B UQCRFS1 UROD USP18 UST VANGL1 VCP VRK1 WAC WDPCP WDR1 WDR11 WDR4 WDSUB1 WLS WNT7A WRN WWOX XIAP XIRP2 XPNPEP1 YIPF5 YTHDC1 YWHAZ ZBTB18 ZFAT ZFPM2 ZIC1 ZIC3 ZWINT
